Paper: PMC6188495
Source: Rummagene, which extracts columns of genes from supplementary tables. Genes are given as human symbols even where the study used another organism, and not in the table's order.

Column: aging-10-101565-s003.xlsx-工作表1-Gene_ID
Caption: Supplementary Fig. S1. Details of the DE-circRNAs identified in this study were presented in **Supplementary Table S2**
Genes (348): ZFR, SMU1, SMURF2, CACHD1, NCOA1, MNAT1, TSN, RCL1, DENND5B, PDS5A, HERC5, CAMLG, PHKB, SCAI, CRIM1, SLC8A1, PPIL6, DCAF1, CGNL1, FCHO2, NUP133, UGCG, CDK5RAP2, STX17, NRK, MTUS1, PARP11, BNIP2, DSCAML1, KMT2C, PLEKHH2, DCTD, GRK4, METTL8, ZNF197, SPIDR, ABI1, DENND2A, SERINC3, ITGB5, PRIMPOL, SLIT3, TASP1, ASPHD1, SENP6, MTO1, BRWD1, ZNF827, ME3, TSPAN3, SCLT1, CDC42BPA, DGKH, ANKRD36, ZMYM5, PRPSAP2, DCN, POLDIP2, ATF1, CEP112, RASGRF2, RGS22, GARNL3, CPSF2, MACO1, CNOT8, PRKDC, ITGAL, ABCA10, PDGFD, METTL15, PARD3B, RAPGEF4, RFX2, CAPN7, SQSTM1, TRAM1, LYST, PDE5A, BCAS3, AGAP1, TSEN2, NFYB, GRK3, MTDH, FCHSD2, CCSER2, VPS13A, LARP1B, CALCOCO1, SFT2D2, TULP4, TMEM132C, HYCC1, STAG1, ANKRD13C, DHX9, CLASP1, RASA1, SERPINE2, MAN1A2, GSR, ASXL1, RNGTT, PMS2, PRKACB, RHOT1, PCSK5, SARAF, SLC38A1, SIRT3, AEBP2, ALG9, DKC1, SLC9A8, TRAPPC11, TMEM209, ARHGAP26, ANKS1B, LTN1, NFATC3, OSBPL1A, PMM2, NFIC, CHD2, FAF1, RTN4IP1, DENND4A, NCKAP1, PHF20, GPR161, C17orf67, MCM9, MAPK10, SEC24B, ATG7, STK3, ZNF175, SDCCAG8, ICA1L, HP1BP3, NLGN4X, CLK1, KDM5B, VWA8, ZNF586, SPAST, RC3H2, SMC3, PPP6R3, AHI1, COX10, PSMD13, ASH1L, LIMK2, TMEM268, MCMBP, HNRNPM, FGFR1, NAALADL2, ZNF66, KPNA4, DYNC2I1, HECTD1, ARMC8, GSPT1, ZWILCH, APBB2, MDGA1, NBAS, CEP128, POLI, TTC3, SH3D19, UBR2, REPS1, TBC1D22A, CTPS2, CREBRF, KMT2A, ESYT2, MARK2, GTF2F2, ZC3HAV1, PTPN13, ATP2C1, CHD6, ASAP2, CSE1L, ICMT, CNTN1, USO1, CPEB3, TMEM128, CCZ1, CDC23, UBE3C, TDRD3, GABPA, QKI, ATF2, C2CD5, ATXN1, PHLDB3, RBM39, PICALM, CBLB, SIPA1L2, ADNP, GDI2, TSLIG1, MED13, SLC16A10, UBE2D2, PDZD2, IFT38, KDM3B, SPI1, LRCH3, ATG16L1, WDR7, UNG, OBSL1, PDE4B, MEF2A, RMDN1, CHEK2, ZNF516, TNRC6C, KDM5C, SFMBT2, FBN1, RUFY2, PDS5B, SLC35D2, ZDHHC20, ERCC6, TDG, ST3GAL3, TIMM23B, ZNF736, PPM1H, MERTK, DPP8, IGDCC4, MAPDA, CLNS1A, PIF1, HERC3, GLI3, HAUS4, COX18, STT3A, NID1, SETD2, AKIRIN1, EHBP1, PTPN20, PIGN, CMTM3, CYFIP2, FAM135A, RNF4, C7, ABI3BP, LRP4, NBEA, MTR, NUP98, CCDC57, TNKS, STXBP5L, LRPPRC, CCDC125, TMEM59, SAMD3, UEVLD, LUC7L, FARP2, FOXK2, PSD3, PIK3CB, CYB5R4, ITSN1, UBA2, RPS6KC1, THNSL2, ADAM19, CEP192, SLC30A7, SLC44A2, APPBP2, PLA2R1, PRKG1, ADGRD1, FLI1, CLIP4, PUM1, SCFD1, ERP44, RSPRY1, FAM227A, PARP12, ZNF782, DOCK5, LTBP4, YME1L1, BCKDHB, PANK2, RBM5, IL13RA1, ZMYM2, SLC25A26, GIGYF2, UBN2, OLFML2A, SLC2A9, MCCC1, PEX5L, USP42, ST6GAL2, TTC7B, MTMR1, PDHX, LNPK, ACAP2, SEC23A, HOOK3, PRDM6, CCDC171, KAT2B, NDUFB2, DLAT, ATXN3, AMN1, GMPS, DDX10, TFG, NALCN, VPS50, PTGES3, PGS1, CELF2, PANK3, AQR, SAP130, ACACA, PUM2

Column: aging-10-101565-s003.xlsx-工作表1-Symbol
Caption: Supplementary Fig. S1. Details of the DE-circRNAs identified in this study were presented in **Supplementary Table S2**
Genes (351): APPBP2, LIMK2, ZNF197, OBSL1, UBN2, FCHSD2, MAPK10, PRKACB, PPP6R3, ATXN1, SPI1, RBM39, PEX5L, LTN1, ZMYM2, C7, PLEKHH2, NUP133, OLFML2A, CRIM1, GDI2, KDM5C, ATXN3, GSR, ABI1, TMEM132C, TIMM23B, NFATC3, PMS2, PDZD2, PARP11, PTGES3, SH3D19, RCL1, ARHGAP26, SIRT3, FOXK2, YME1L1, RGS22, PUM1, ACACA, LRPPRC, SQSTM1, ATP2C1, RBM5, TMEM268, GSPT1, ST3GAL3, CREBRF, PHF20, CGNL1, NAALADL2, SMURF2, NBAS, PDS5B, USO1, UBA2, KAT2B, IFT38, FAM135A, TASP1, FAM227A, SPIDR, PDHX, ZWILCH, NID1, GARNL3, PIF1, DCN, LTBP4, CLIP4, TBCE, RASA1, CCDC171, LRCH3, PDS5A, SCFD1, RTN4IP1, CPEB3, GLI3, CAPN7, RFX2, FGFR1, MTDH, HERC5, TNRC6C, SENP6, MED13, MTO1, OSBPL1A, STX17, SMU1, HYDIN, DLAT, VPS13A, SLC8A1, ASAP2, RC3H2, HERC3, SLIT3, TBC1D22A, NDUFB2, MTUS1, TSN, CNTN1, MCCC1, RMDN1, PCSK5, SAMD3, MDGA1, ATRIP, DENND2A, TMEM128, DHX9, ASPHD1, TFG, C17orf67, NCKAP1, SEC23A, CNOT8, LRP4, CEP192, ZFR, CLASP1, NALCN, ATG7, PIGN, MACO1, HP1BP3, SEC24B, ZNF175, SLC25A26, KDM5B, NBEA, CBLB, PARP12, C2CD5, NCOA1, THNSL2, DPP8, STT3A, STK3, MTR, DDX10, UEVLD, CCDC125, ZNF827, CELF2, STAG1, CAMLG, PDGFD, PARD3B, TNKS, SLC9A8, ST6GAL2, USP42, GPR161, ZNF782, KPNA4, RSPRY1, BNIP2, CLNS1A, AMN1, DOCK5, SIPA1L2, DGKH, FBN1, MAPDA, ADGRD1, NRK, DCAF1, IGDCC4, STXBP5L, TSEN2, SFMBT2, TTC7B, PTPN13, HOOK3, PRKDC, NLGN4X, ESYT2, HYCC1, ARMC8, CCZ1, PSD3, CCSER2, PDE4B, KDM3B, ME3, METTL8, PPM1H, RNGTT, CHD6, PICALM, PHKB, METTL15, BCKDHB, TDRD3, MTMR1, CEP112, BCAS3, DYNC2I1, PUM2, POLI, CCDC57, GIGYF2, PRKG1, UBR2, SDCCAG8, VPS50, NUP98, PMM2, PLA2R1, PSMD13, AGAP1, MERTK, CPSF2, AQR, ICA1L, HAUS4, DENND5B, ZNF516, FAF1, UNG, PANK2, CDC42BPA, MCMBP, ADNP, ERCC6, CHEK2, SFT2D2, NFYB, DCTD, CALCOCO1, PRDM6, SETD2, ZNF586, MNAT1, SLC44A2, FLI1, COX10, ITGB5, SMC3, ABI3BP, KMT2A, DENND4A, PANK3, POLDIP2, CSE1L, ALG9, ANKRD36, PHLDB3, CYFIP2, DSCAML1, MEF2A, PTPN20, PIK3CB, TTC3, LUC7L, AEBP2, CLK1, ANKRD13C, CHD2, ITGAL, DKC1, ADAM19, APBB2, CMTM3, ASH1L, ZNF736, REPS1, CDK5RAP2, GRK4, PRPSAP2, HECTD1, CACHD1, HNRNPM, FCHO2, SCLT1, TULP4, QKI, FARP2, TSLIG1, LYST, GRK3, EHBP1, VWA8, TMEM209, SERINC3, AHI1, KMT2C, RASGRF2, LNPK, ICMT, UGCG, CTPS2, TDG, NFIC, LARP1B, GTF2F2, ATF2, ZMYM5, PGS1, RPS6KC1, IL13RA1, GABPA, CDC23, SERPINE2, CEP128, PRIMPOL, TMEM59, TRAM1, ZC3HAV1, ASXL1, TRAPPC11, UBE3C, SPAST, SAP130, ABCA10, ANKS1B, ZDHHC20, ZNF66, ATG16L1, GMPS, SLC16A10, BRWD1, ERP44, SARAF, TSPAN3, MARK2, RUFY2, UBE2D2, SCAI, SLC38A1, SLC30A7, AKIRIN1, ATF1, CYB5R4, SLC35D2, MCM9, PDE5A, RAPGEF4, PPIL6, COX18, WDR7, ACAP2, ITSN1, SLC2A9, RHOT1, RNF4, MAN1A2
